Paper: PMC3342530
Gene lists read by software from the paper's tables and supplementary files (Rummagene). Names were converted to human gene symbols, whatever the organism studied; row order is not kept.

Column: v1.xml-Table_2-Protein
Genes (9): LGALS1, A2M, CXCL8, LTF, CD14, SERPINA1, HP, LGALS3, IL6
